Gene lists read by software from the paper's tables and supplementary files (Rummagene). Names were converted to human gene symbols, whatever the organism studied; row order is not kept.

Genes (1256): KCNMB3, TRUB2, OGG1, PALM2AKAP2, FAM178B, FAM161B, TAS2R10, MRM1, ZDHHC5, PAGE2B, CAMK1D, C12orf60, WDR33, SETDB1, BICC1, CCN4, CLEC12B, RAB41, OR10H5, GBP5, CRYGN, NR2C1, RPL31, METTL26, KCNH6, TBX1, TAS2R39, OXA1L, MOK, EFCAB13, FUOM, RUNX1T1, HSD17B6, TULP2, CTR9, DEFB132, RTL3, TMEM89, DCAF13, HECTD4, FAAH2, ATP6V0E2, TAAR6, SHOC1, SULT6B1, FAAP20, OR4L1, PM20D1, CMIP, PLEKHG7, CFAP74, WDR38, AUTS2, OR2B2, PKD1L2, SLC5A11, DEFB116, CPAMD8, FBXW12, LRRC72, STEAP2, MMP24, QRFPR, TES, OR1J2, OR13C4, PKD2L2, TNFRSF17, CDH23, PNLIPRP1, TEX11, ST6GAL2, ADAM12, DNHD1, RAD51C, PLPPR3, GFOD1, SLC22A25, RPL28, KIAA0586, TBC1D10C, OR52R1, VDAC2, UFC1, PCDHGA10, RNF170, OR5I1, PAOX, NBL1, MBD1, BCL2L12, SKA3, TOX3, OR6T1, CALCOCO2, CNRIP1, PGLYRP2, ABHD1, SKP2, PLEKHG5, DNAH14, OR1L3, MTERF4, OR5B21, EPN1, SERPINB8, TFB1M, TBXAS1, STK3, MUC12, DIP2A, ANTKMT, OR1L1, PCDHA3, DNAAF3, NMNAT2, TMEM202, ALAS2, DEFB112, CACNA1C, SETD6, TMEM44, ZNF233, OR2D3, IGFN1, MFSD12, PTCHD4, STARD9, LIAT1, KIFC2, CLDN17, C16orf96, OR7G3, OR5AC2, C11orf16, TCF4, ACSM3, RAPGEF2, C3orf52, PCDHAC2, ABHD17A, OR2M4, GBP7, OR2B11, SCARF2, ODAPH, SHANK2, CBX2, PTPRC, TMCO2, MBLAC1, OR13H1, MIA2, GALC, IFNE, TRAPPC11, GCH1, CLIP4, MAP10, OR5V1, PNPLA1, TTC19, GNRHR, OBSCN, PWP2, PPP1R14D, OPRM1, FLAD1, KIDINS220, RPS12, SCIMP, SLC39A8, MROH1, LTA4H, TEX2, HTRA4, OR6K2, COPS9, PACRGL, HLA-F, SCGB2B2, C9orf50, MLF1, TRIM59, KRTAP5-1, TP53I3, LKAAEAR1, MYH15, BUD23, IKBKE, TRAPPC9, KRTAP19-8, CHMP1A, LGALS3, ZGRF1, FNDC11, FAM120AOS, STARD13, NPFFR2, QPRT, PRR5, ENSA, OR11A1, MID1, OR1N2, PTCRA, RAB11FIP3, CRHR1, PAPOLA, VN1R1, TAS2R9, CMC4, CD163, SCIN, COL9A3, VN1R2, OR6C74, TG, OR52D1, ZNF630, ASF1B, HSH2D, TGM4, SYNC, MIER1, ZNF300, LY6G5B, CHRNB4, NOP16, MS4A14, PIGX, EXOC4, OR6C68, ARG1, NIPAL2, MDH1B, DNAJC5B, ADAMTS1, CFAP57, TBC1D15, PARVG, OR1K1, ZNF780B, DEFB113, NOSTRIN, ALDH1A3, TTC22, CAPS2, PTPRQ, ASTN2, TMED5, GIMAP1-GIMAP5, OR52K1, SIX4, ASIC3, SET, ICOSLG, OR7A5, ABCB10, OR52N2, EPS8L1, CFLAR, CCDC191, PNPLA6, FABP12, NCEH1, IL6R, TTC16, NAT1, SGCE, C5orf63, LAT, ADAM2, GABPB2, SHISAL2B, MMS22L, CNTROB, CABLES1, DBN1, NOX5, IGSF5, WFDC12, SSMEM1, TM9SF1, DUOX2, APOL3, PDZK1, SH3BGR, CLPB, CRIM1, EPHA6, FMO4, ENOSF1, H2BW1, MUCL1, RPAIN, MYCL, PCDHGB3, SLC4A1AP, RXFP2, CDKN2A, SPTA1, TEX26, IL37, MS4A6E, CROT, LUC7L3, CCDC116, OR10A7, CASP8, ACD, ELSPBP1, LYLDT1, SEL1L, DSG4, ADAMTS20, STPG2, USP50, NOTCH4, IQSEC3, KCNK16, PTP4A3, PGM3, ZSCAN18, C1QTNF2, PLPP2, C7orf33, FBLN1, APOA2, CLEC4D, NCR2, KCNK15, GARIN6, OR10T2, FBRSL1, PTGFR, SCN1B, LCLAT1, TADA3, MEGF8, TULP3, BRWD1, MOV10, ATP5MF-PTCD1, OR1B1, HDAC8, IGFL3, OR2B6, MUC16, DTHD1, SYNE2, GPR132, SMYD4, OR4S1, C10orf53, PGAM5, SHE, BTG3, SLC9C2, GTF2E1, LRTOMT, EGFR, BTBD16, OR1J4, NBEAL2, SEC31B, DRC8, ANKRD7, TAAR8, ZNF875, RTEL1, PEBP4, KIAA1755, EXO1, FRRS1L, CILP, GALNTL5, OR2K2, F7, NUDT17, STOML3, TLCD2, GARIN4, KCNU1, OR12D3, OR10W1, MOGAT1, ADAM8, MISFA, HMSD, CEP78, GP6, ZNF780A, USB1, MAP3K7CL, TAF6, FHIP2A, OR2C1, SYCE1, CYP4B1, CES5A, SLFN13, DYTN, SIGLECL1, ZNF778, PML, VWA3A, MAGEC3, BTNL3, ENTHD1, DMAC2, KIF25, TEX13B, PPP2R1B, OR3A1, ZNF30, PALD1, IFIT1B, MYEOV, SDF4, MSH5, CSMD3, ADSS1, NOXA1, ITGAX, OFD1, FMO2, FER1L5, UBQLNL, MRPS35, OR5AP2, ZNF345, MCEMP1, NID2, TSC22D3, HMGB4, CEP68, EPB41, SNX18, HLA-DOB, SLC19A1, ADGRF3, FLVCR2, SRSF10, GPBP1, NVL, AKR1E2, OR5K4, OR2A5, PIGR, NOBOX, ITLN2, GDPD4, C17orf100, TRMO, TAS2R42, MAGEC1, SIRPD, OR2W1, S100Z, NPC1L1, OR4D2, FOXM1, FSIP2, PKP2, PTCHD3, KRTAP12-4, NFYC, SLC22A14, ATP8B2, PIGP, HAUS7, CDKL5, YAP1, FARP1, CASP7, APOL5, DEFB123, MS4A10, FASTKD3, ADAM15, TMEM52B, KRTAP19-4, OR6C76, KRTAP21-3, IL36B, TARM1, OR5B12, NBAS, DGKH, RNASEH2B, CATSPERB, KIAA1210, ZC2HC1C, ADRA1A, HHLA2, LARP6, NME5, SPATA46, LGALS14, NWD1, MAS1L, OR9K2, PSTK, ZNF396, NOTCH2, C20orf203, NREP, SLC2A7, SLC25A41, CRHR2, PABPC4L, FLACC1, ADAMTSL4, ZNF491, HSP90AA1, ZSCAN9, DEFB128, CLDN25, OR52E6, RHAG, HSPB9, ST7, GGCT, SPACDR, ECD, ZNF45, VCF2, BANF2, TLL2, BID, HYAL4, OR11L1, OR1G1, FCAR, OR4F15, KLK2, PAK1, IFI27L1, TGS1, GAST, ZNF589, OVCH2, KIAA1586, DBF4B, DHPS, PCDHA9, OR1I1, C8orf74, CMTM2, ODF2L, LIF, PPP1CA, GFOD2, ACAD10, FXYD3, MED8, GBGT1, STON2, SLC39A4, WNK1, PAX1, SULT1C2, RDH8, RPP30, CHAT, ZBTB3, ODAD2, SPINT4, HSD11B1L, TPD52L3, KRTAP20-3, AGBL4, PRSS41, RNF148, ARHGEF26, C16orf89, ANKDD1A, KHDC1, OR52E4, NTSR2, MMP19, ACADL, MSANTD3, SEBOX, C6orf89, TAB1, RIPPLY3, SMCO2, ASIC4, CDKL4, ADCK5, FAM9A, USP29, ZNF544, CARD10, ETFB, MAPK9, PNMA8A, SIM2, CD46, STARD8, CENPI, GIMAP6, RRM2B, OR2T1, CLEC6A, ACSM1, MEIOC, TMEM232, PARP15, FNDC4, EBLN1, MSH6, TSSK1B, SPATA31G1, SUCNR1, KAT8, MPP4, ABCB1, CTRB2, CERKL, CIMIP2A, HOXD10, EDF1, DYNC1H1, OR51M1, ITPRIP, SCGB1D4, RNF217, ITPK1, DNAH12, ACSS1, OR5K2, LTK, SPATA21, FADS6, ZNF665, MRPL55, OR10AD1, MFAP5, OR5K3, ZNF442, CHMP4A, SLC15A5, ZG16B, SLC37A3, ZNF365, SLC3A2, ANKRD53, ZCCHC13, ANO6, MTARC2, DAZAP2, DISC1, TMPRSS11B, DYNC2H1, CDKAL1, CAMKK1, FFAR4, PABIR3, KDM4D, ATP5MJ, NEBL, BBS10, PYDC1, TOR2A, ACP3, NLGN4Y, NLRX1, ZNF839, IQCC, SGCD, IFT122, SEPSECS, OR11H6, LRRIQ1, HCAR1, C8orf58, MEIOB, SUMO4, OR2Y1, NUP160, SIGLEC6, MDP1, CDH26, TECTA, VWDE, CEP85L, IGFL4, ZNF568, CEACAM21, PDK1, OR6X1, PTPN23, NAXD, TMEM67, RAD9B, XKR3, SH2D3C, DDX27, CLEC12A, ATP8B3, RBM4, KRTAP15-1, OXER1, EDDM3A, SMIM21, ZNF559, RFC3, CIMIP2B, OR6C65, TMEM40, RECQL5, MEFV, GINS4, LRRC27, TTLL4, SLC43A1, TSFM, RAET1E, ZNF860, HSD17B4, CD300E, OR52W1, PCYT1B, TUBB1, LCE4A, H1-7, KLK3, SIGLEC8, DUSP12, AGBL1, PRRT2, COL6A5, CRYBG2, EEF1AKMT2, OR51A7, GPR62, PKD2L1, TMBIM6, ANKK1, OR56B1, PAX8, DDX53, GINS3, IGFL1, PLXNA4, KRTAP25-1, FAM110B, PRKACB, OR51G1, RGSL1, RIBC1, CALML4, TSTD1, OR10S1, MAPK3, SSUH2, PIGQ, ZNF3, ARMC2, RNASE8, TAS2R8, SLC7A8, TLR5, ALPL, OR10X1, MS4A5, MYO18A, COG6, GLT6D1, PTPA, DDI1, BRMS1, LEPROT, OR4D6, OR5AR1, OR5M1, IL40, PRMT7, OR5A1, DMD, PTX4, NUDT7, VPS13B, CYREN, PGAP2, CFAP46, ARRDC5, TAS2R7, OR6C70, YME1L1, DCAF5, TMPRSS13, OR8B12, KRTAP19-2, OSCP1, PSME3, SPATA31E1, HTR7, NEDD9, OR6B2, MRGPRX3, OLAH, ARHGAP42, EFCAB9, SEMA5B, DBNDD1, CLRN1, OR10AG1, ANTXR2, TJP2, TM4SF19, CD5L, LRRIQ3, SETBP1, ZNF678, FKBP11, SLC26A9, CACFD1, ATG101, OR13F1, TTLL2, AHI1, GC, SLAMF9, GPX5, HMG20B, OR10H2, ASPSCR1, UQCC4, STPG3, PAFAH1B2, SERPINE3, OR2F2, RAB5IF, AGAP1, TIFAB, ZNF80, NMUR2, DCHS2, BTNL2, OR6V1, OR2AK2, CPNE7, PRSS50, OR4C11, HYI, FSCB, KDM4C, SGO2, ZNF404, CCDC17, CFAP47, TTLL3, GGN, ZCCHC18, GPRC6A, PRDM15, OVCH1, OR2A12, GCNT3, ARGFX, PPP1CC, TBC1D32, OR2G6, WDR27, RESP18, OR4K13, RHBG, RPS24, ZNF556, SLC4A10, OR51F1, CEMP1, TIGD6, SLC2A5, PET100, IDI2, ATXN3L, ART4, UCN2, CFAP77, BTBD7, SLC24A1, TBX5, GPX6, SIMC1, ACOD1, DEPDC4, SMG7, GPATCH4, LMO3, CAPN14, MYCT1, MRGPRG, PDZD2, USP18, TOR1AIP1, KLK12, DDHD2, CYFIP2, TTC14, ADGRD2, MOB3C, MGP, DNAAF19, PDZD7, LIPF, RIOK2, NOVA1, IQCN, RABL6, CDCP1, ERN2, GUCY1A2, NIBAN3, LCE2A, FSD1L, OR8D4, SEMA4G, OR8B4, BAX, CHLSN, FAM9B, CCDC73, OOSP2, TPM4, ZNF410, RAD51D, OR14C36, KEL, SPANXN1, CEP89, KLHL4, AANAT, PPP1R16A, USP9Y, DBNDD2, SAMD14, CSTL1, CLEC4F, TBXA2R, UGT2A2, RSPH9, IFT80, KIAA0930, ABCG2, GALNT14, CTAGE1, IAPP, ZNF283, ABCB5, HTR3D, NKX6-3, CGREF1, OR52M1, CREBRF, PDK2, ATP10D, SMAD6, C14orf180, RGS3, PCDHGB7, ANP32D, POU5F1B, IL1RAP, METTL6, TAAR2, MLNR, HSPA14, ARL5C, KDM4E, ICAM4, ZNF277, TXNRD3, FPR2, BEAN1, TMPRSS3, DNAAF4, PCDHA10, RTL4, NEIL1, SLC28A1, PRAC1, FAM181A, BCAP29, PBOV1, ELOB, TINF2, TRIM31, ZNF843, OGFOD3, HAVCR2, MTNAP1, TNFRSF18, BRCA2, AIF1, AIM2, CAPRIN2, NGLY1, NANOGNB, ZNF623, SLC22A10, TEX35, RAB37, BBIP1, VSIG4, PRRC2B, NELL2, BROX, STMN2, GFRA4, ALPP, PLEKHS1, OR51I2, FHAD1, ZC3H12B, SPINK5, BNIP1, KCNK17, GOSR2, OR1A2, PDPN, SARM1, PIGF, NDUFAF5, INTS14, USP4, PATE4, WNT2B, ZMYM5, OR51B4, TACC2, SPATA13, NFKBIE, SCNN1D, CCNJL, RHBDL1, KLLN, TSLIG3B, YIPF7, ZNF669, APOL4, GLIPR1L1, ARL11, PADI4, PCDHB6, IP6K2, CCNP, REG4, OR3A2, REC8, HOPX, ZNF594, PLA2G3, FGFR4, OR4K17, RASSF7, H2AC1, GSTK1, VSIG10L, C4orf17, MYLK4, RRM2, ZNF501, IDH3G, APOBEC3H, LFNG, KCNQ2, UHMK1, MPPED2, QRICH2, ZNF280D, P3H1, EEF1E1, TUT1, DSG3, ABCA10, CMPK1, PCDHA13, LRG1, GPR151, RPL10, ANKRD46, ESYT3, INO80E, CCL26, ZNF488, PTPN6, OR1M1, PDE3B, OR13C8, AADACL3, R3HCC1L, BLID, MRPL39, TULP4, UBE2NL, ARHGEF3, TTF1, EIF4H, CNNM2, PGLYRP1, OR4D1, ASPM, ZNF185, PCID2, CTCFL, NOP2, RPL15, TSPAN17, DUOXA1, ARPC4-TTLL3, AIF1L, MED27, CX3CR1, VPS28, DLL3, DDX60L, PPP1R12B, ITGB3BP, CD1A, MTF2, LIME1, ARMC12, OR10C1, OR52B6, ETV7, LRRTM1, FCRL3, ADPRS, EFCAB3, GON7, C21orf58, STPG4, TRIM40, OR1L8, NKD2, LCN8, FAM47E, PNPLA7, SLC38A12, HIF1A, SLX4, OR7G2, EDNRB, HYPK, PSMG4, TAPBPL, CEACAM1, OR4D11, H3-4, IRF3, PKHD1L1, BCAR1, ZNF224, POU2F3, LCN9, DZIP1L, PCDHGA8, LIPJ, FRMD3, CARD16, MAP7D3, OR52N5, ZIM2, ZNF225, OR6C75, FSAF1, TPD52L2, ADH7, CCM2, H2BW2, METTL15, PCDHGA6, NUDT18, OR51B5, SLC37A2, CD4, DHRS12, C6orf136, ZNF260, FRAS1, HNMT, C15orf40, CST9L, SPG7, PRSS48, LCN15, SELENOV, TSNARE1, CLC, SUSD4, ALDH3B2, TMEM217, MMP8, ZNF846, RNF213, OR10P1, PFKP, LY6K, CENPM, RNF212, SMIM43, ASB16, OR7G1, OR8S1, HADH, DIAPH3, LMAN1L, MAPK14, NLRP8, ADM5, OR4D9, UNC13A, KRT8, PLD6, CSF3R, MRAP, RAB32, ITCH, FRMD6, CEACAM18, CC2D2A, CTRL, PDE4B, FCRL1, TRMT10C, METTL17, KRTAP6-1, KRT72, CNOT1, ACSM4, NLRP14, AMACR, NPPA, STH, METTL25, ZNF625, HHIPL1, TACR2, CDH24, NOS3, SPAG8, DCANP1, TCP11, ZP4, ARHGEF37, TRIM17, IL17RE, SLC34A1, IGLL5, ALKBH3, GTF3C6
Column: NIHMS473355-supplement-2.xlsx-Table_S4-Gene
Caption: ape genomes to a mean of 25-fold coverage per individual (Table 1, Supplementary Note, **Table S1**)

Paper: PMC3822165
